Paper: PMC12282607 (part 1 of 2)
Source: Rummagene, which extracts columns of genes from supplementary tables. Genes are given as human symbols even where the study used another organism, and not in the table's order.

Column: NIHMS2092653-supplement-4.xlsx-Sheet2-Unnamed_0
Genes (255): ACTG1 ADCY8 ADGRB3 ADGRL3 AFF3 ANK3 ANKS1B APP ARHGAP28 ASTN2 ATP6V0B AUTS2 B2M BICD1 BRINP3 C12orf57 C1QB C1orf56 CADM1 CADM2 CADPS CALD1 CALM1 CALM2 CAMK1D CAMK2N1 CCSER1 CDH18 CDH2 CDH4 CDH7 CELF4 CEP85L CFL1 CHN1 CKB CNTN4 CNTN5 CNTNAP2 CNTNAP5 CSMD1 CSMD3 CTNNA2 CTNNB1 CXADR DAAM1 DAB1 DACH1 DCC DCLK1 DGKB DLG2 DLGAP1 DOCK10 DOK6 DPP10 DPP6 DSCAM EBF1 EBF3 EEF1A1 EFNA5 EIF1 ELOB EPC1 ERC2 ESRRG FAT3 FAU FGF14 FNBP1L FRAS1 FRMD3 FRMD4A FRY FSTL5 FTH1 FXYD6 GALNT17 GAPDH GAS2 GPC6 GPM6A GPX4 GRIA2 GRIA4 GRID2 GRIP1 GRM7 H1-10 H2AZ1 H3-3A H3-3B HINT1 HP1BP3 HS3ST2 HS3ST4 HSBP1 HSP90AB1 ID4 IGFBP7 JAK1 JMJD1C KAZN KCNB2 KCND2 KCNH7 KIDINS220 KIRREL3 KLF12 LARGE1 LDLRAD4 LHX9 LIFR LMO3 LRP1B LRRC4C LRRC7 LRRC75A LRRTM4 LSAMP LUZP2 MAB21L1 MACROD2 MAF MAGI2 MAML3 MAN2A1 MAPT MARCKSL1 MEF2C MGAT4C MT2A MYCBP2 MYL6 MYT1L NACA NALF1 NAV2 NBEA NEFL NEFM NEGR1 NELL1 NKAIN3 NLGN1 NNAT NOVA1 NPAS3 NREP NRG1 NRG3 NRXN1 NRXN3 NSG1 NTRK2 NUCLEOLIN OLFM3 OPCML PAK2 PBX1 PBX3 PCDH11Y PCDH7 PCDH9 PCSK1N PDE4D PEG10 PGRMC1 PITPNC1 PKIA PLEKHA5 PLPPR1 PLXNA4 PPDPF PRKCE PRMT1 PRPH PTPRO RAB3C RACK1 RALYL RASGEF1B RGS7 RORA RPL10 RPL18 RPL18A RPL8 RPLP1 RPS12 RPS13 RPS14 RPS15 RPS27A RPS3 RPS4X RPS8 RPSA RTN1 RUNX1T1 SAMD5 SCAND1 SDK1 SEMA6D SERINC1 SETBP1 SGCZ SKP1 SLC35F1 SLC8A1 SNCA SNCG SORBS2 SOX4 SPARC SPCS2 SSBP2 ST6GALNAC5 STAT3 STMN1 STMN2 STMN4 SUMO2 SYT1 SYT4 TAFA2 TAGLN TENM2 TENM4 TERF2IP THSD7A TMEM178B TMSB4X TMTC2 TNKS TPM1 TPM2 TRMT9B TSC22D1 TSPYL4 TUBB2B UBC UBE2E3 UCHL1 UNC5D VAMP2 VAT1L VIM YWHAQ ZFAND3 ZFHX3 ZNF385D ZNF428 ZNF521

Column: NIHMS2092653-supplement-4.xlsx-Sheet3-Unnamed_0
Genes (836): ABCA1 ABL2 ABLIM1 ACACA ACER3 ACP1 ACSL3 ACTA2 ACTB ACTG1 ACTN1 ADAM9 ADAMTS16 ADGRL3 ADRM1 AFF3 AHNAK AIF1 AKAP12 AKAP6 AKAP9 ALOX5AP ALPK2 AMFR AMOTL2 ANAPC13 ANK2 ANKRD1 ANKRD10 ANKRD7 ANOS1 ANXA1 ANXA2 ANXA5 AOPEP AP1S1 AP2M1 AP2S1 APBB2 APOC1 APOE APRT ARF4 ARHGAP31 ARID5B ARIH1 ARL4D ASCC3 ASS1 ATP10A ATP2B1 ATP5F1D ATP5F1E ATP5IF1 ATP6V0E1 ATRX AXL B2M B4GALT1 B4GALT5 BACH2 BCAT1 BCL7C BDNF BEX1 BEX2 BGN BICC1 BMPR2 BNC2 BTG3 BUD31 C12orf75 C19orf53 C1QA C1QB C1QC C1orf122 C1orf56 C5orf15 CADM1 CADM2 CADPS CALD1 CALM1 CALM2 CALU CAMK1D CAMK2D CAMK2N1 CAP1 CAPN2 CAPN6 CARHSP1 CAV1 CAV2 CAVIN1 CAVIN3 CCDC34 CCDC80 CCDC85B CCL2 CCN1 CCN2 CCND1 CD151 CD24 CD74 CDC42EP1 CDC42EP3 CDC42SE1 CDC50A CDH2 CDH6 CDK2AP2 CDKN1A CDKN1C CDKN2A CDKN2B CDV3 CEMIP2 CFL1 CFL2 CHD9 CHIC2 CHMP2A CHPF CHST11 CITED2 CKAP2 CKB CLDN6 CLIC1 CLIP2 CLTB CLTCL1 CLU CMIP CNN2 COL11A1 COL12A1 COL18A1 COL1A1 COL1A2 COL4A1 COL4A2 COL6A1 COL6A2 COL8A1 COMMD6 COPE COPZ2 CORO1C COX6A1 CPE CPEB2 CRABP2 CREB3 CRIM1 CRMP1 CRYAB CSRP1 CSRP2 CTIF CTNNB1 CTSB CUTA CUX1 CYB5R3 DAB1 DAD1 DAP DCLK1 DCLK2 DCX DDA1 DDAH1 DDX24 DEF8 DENND2B DIXDC1 DLC1 DLG1 DLGAP1 DMD DNAJB9 DNAJC21 DNER DOCK10 DOK6 DPYSL2 DPYSL3 DST DSTN DYNLL1 DYNLRB1 EAPP EBF1 ECHS1 EDF1 EDIL3 EEF1D EFEMP1 EFEMP2 EFNA5 EIF1 EIF2AK4 EIF3F EIF3G EIF4EBP1 EIF4G3 EIF6 ELAVL2 ELAVL4 ELL2 ELN ELOB EMC7 EMP3 ENAH ENOX1 EPAS1 EPS8 ERG28 ESD ETHE1 EVL EXT1 EZR F2R F2RL1 FADS3 FAM177A1 FAT1 FAT3 FBLN5 FBN2 FBXO11 FBXO2 FCER1G FGD4 FGF13 FHL1 FHL2 FILIP1L FIS1 FKBP14 FLNA FLNB FLRT2 FMNL3 FN1 FOS FOXJ3 FOXK1 FRMD5 FRMD6 FST FSTL1 FSTL3 FTH1 FTL FXYD5 FYN FZD6 GAB2 GADD45B GALNT1 GALNT13 GAP43 GAPDH GAS6 GDF6 GJA1 GLIPR1 GLIPR2 GLIS3 GLO1 GLS GNAO1 GNG11 GNG2 GNG5 GPC1 GPC4 GPHN GPR173 GPX8 GRAMD2B GRB10 GRIA4 GSTP1 GTF2H5 GUK1 GXYLT2 H1-2 H2AC6 H2AZ1 HAGH HAPLN1 HAX1 HBEGF HCFC1R1 HEG1 HES1 HES4 HIGD1A HINT1 HIP1 HLA-A HLA-B HLA-DPA1 HLA-DRA HLA-DRB1 HMCN1 HMGA2 HMGB1 HMGCS1 HNRNPH1 HRAS HSPA13 HSPA5 HSPB1 HSPG2 HTRA1 ID1 IER3 IGFBP2 IGFBP3 IGFBP4 IGFBP5 IGFBP7 INA INHBA ISCU ISOC2 ITGA1 ITGA11 ITGA3 ITGB1 ITGB5 ITM2A ITPR2 IVNS1ABP JAG1 JAK1 JKAMP JMJD1C JUN KALRN KANSL1 KIF1B KIF5C KIFC3 KIRREL3 KLF12 KRT18 KRT7 KRT8 LAGE3 LAMA4 LANCL2 LAPTM4A LARP6 LATS2 LBH LDHA LDLRAD3 LEPROT LGALS1 LGR4 LIMA1 LIMCH1 LIPA LMCD1 LMO7 LOX LRIG1 LRP10 LRP1B LRRC75A LRRFIP2 LRRN1 LSAMP LTBP2 MALT1 MAMDC2 MAP2 MAP2K2 MAP3K20 MAP3K7CL MAP7D3 MAPT MARCKS MARCKSL1 MAST4 MBD5 MBOAT2 MBP MCAM MCC MCFD2 MCTP1 MDFI MDK MDM2 MDN1 MED31 MEST METTL26 MFAP4 MFAP5 MGAT5 MGP MICAL2 MICOS10 MICOS13 MIEN1 MLLT3 MMADHC MMP2 MMP24OS MOCS2 MPC2 MRPL14 MRPL17 MRPL28 MRPL41 MRPL51 MRPL52 MRPL54 MRPL55 MRPS34 MT-ATP8 MT-ND3 MT2A MTX1 MXRA7 MYH9 MYL12A MYL12B MYL6 MYL6B MYL9 MYO1B MYO1C MYOF NAA10 NAA38 NALCN NAV1 NAV2 NBL1 NCAM1 NCAM2 NCOA7 NDST1 NDUFA11 NDUFA8 NDUFAF3 NDUFAF8 NDUFB2 NDUFB7 NDUFS5 NDUFS6 NDUFS8 NECTIN3 NEDD4 NEDD8 NEFL NEFM NEK7 NEXN NF2 NFE2L3 NFIB NHS NKAIN2 NKAIN3 NNAT NNMT NOL7 NOVA1 NOX4 NPC2 NR2F6 NRG1 NRG3 NRP1 NRP2 NRXN1 NT5DC1 NTMT1 NTRK2 NUPR1 NXN NXPH4 OAZ1 OCIAD2 ODC1 OLFM2 ONECUT2 ORMDL2 OSBPL10 OSTC PALLD PAPPA PARD3 PATJ PAWR PBX1 PCDH9 PCNX1 PCSK1N PDE4B PDE7A PDGFC PDIA4 PDLIM1 PDLIM2 PDLIM7 PDPN PDXK PDZD2 PDZRN3 PEAK1 PEG10 PELI1 PELO PERP PFDN5 PFN1 PGRMC2 PHACTR2 PHB1 PHF14 PHGDH PHLDA3 PHLDB2 PHPT1 PID1 PIN1 PIP4K2A PITPNC1 PKIA PKM PKP4 PLAC9 PLCB1 PLCB4 PLD5 PLEC PLEKHA1 PLEKHA5 PLK2 PLOD2 PLP2 PLPPR1 PLS3 PLXDC2 PLXNA4 PMEPA1 PNKD POLR2F POLR2G POLR2K POLR2L POP5 PPDPF PPME1 PPP1CB PPP1R14A PPP1R14B PRDX1 PRDX6 PRICKLE2 PRKCI PRKG1 PROCR PRPH PRPS1 PRRC2B PRSS23 PSAP PSAT1 PSMA2 PSMA3 PSMB1 PSMB2 PSMB6 PSMC5 PSMD2 PTCHD4 PTGFRN PTK7 PTMA PTN PTPRD PTPRE PTPRF PTPRG PTPRK PTPRS PTS PTTG1IP PXDN QKI RAB12 RAB32 RAB34 RAB3B RABAC1 RAPH1 RARRES2 RASGRF2 RB1 RBFOX1 RBM47 RBMS2 RBP1 RCN2 RERE REV3L REXO2 RHOBTB3 RIC1 RIMS2 RNF130 RNF152 RNF181 RNF217 RNF24 RNH1 ROBO1 ROMO1 ROR1 RORA RPL13 RPL18A RPL19 RPL27 RPL28 RPL36AL RPL8 RPLP1 RPS14 RPS15 RPS18 RPS19 RPS26 RPS27L RPS5 RPSA RRAS RRAS2 RRM2B RTN1 RUFY3 RUNX1T1 RUSC2 S100A10 S100A11 S100A13 S100A16 S100A6 SAMD4A SASH1 SAT1 SBDS SCD SCD5 SEC13 SEC61G SEL1L SELENOM SELENOT SELENOW SEMA3C SEMA6D SERINC2 SERINC5 SERPINE1 SERPINE2 SESN3 SETBP1 SF3B5 SFRP1 SGCD SGIP1 SGK1 SH3BGRL3 SH3D19 SH3PXD2B SHISA6 SKIL SKP1 SLC25A3 SLC25A4 SLC26A2 SLC38A1 SLC38A2 SLC39A11 SLC3A2 SLC44A5 SLC7A5 SLIT3 SMG6 SMIM10L1 SNX24 SORCS2 SOX11 SOX4 SOX6 SPATS2L SPINT2 SPOCK1 SQLE SRPK1 SRSF6 SSR3 STAG1 STK38 STMN1 STMN2 STUB1 SUCO SUGCT SULF2 SVIL SWI5 SYCE1L SYNPO SYT1 TAF10 TAGLN TAX1BP3 TCEAL3 TCF12 TCF4 TEAD1 TENM2 TENM4 TES TGFB2 TGFBI TGM2 THBS1 THSD7A THY1 TIMM13 TIMP1 TIMP3 TM7SF2 TMEFF2 TMEM117 TMEM135 TMEM160 TMEM167A TMEM208 TMEM47 TMEM59 TMEM92 TMOD3 TMSB4X TNC TNFRSF10D TNFRSF12A TNIK TNRC6B TNS3 TP53I3 TPM1 TPM2 TRA2A TRAM2 TRAPPC1 TRAPPC3 TRMT112 TRPS1 TSC22D2 TSPAN13 TSPAN4 TSPAN6 TSPO TSTD1 TUBA1A TUBA1C TUBB2A TUBB2B TUBB6 TUFM TUFT1 TUSC2 TYROBP UACA UAP1 UBE2A UBE2J1 UBE2M UBE2S UBL5 UCHL1 UGCG UGP2 UNC5C UQCR10 UQCRQ UTRN VAMP3 VCAN VIM VOPP1 VPS25 WDR83OS WSB1 WWC2 WWOX WWTR1 XBP1 XYLT1 YIF1A YIPF5 YWHAE YWHAH ZBTB20 ZC2HC1A ZEB1 ZFP36L1 ZMAT3 ZMYM2 ZNF385D ZNF532 ZNF608 ZNF609 ZNRD2 ZYX

Column: NIHMS2092653-supplement-4.xlsx-Sheet4-Unnamed_0
Genes (581): A2M ABCA1 ABCC4 ABHD3 ABI1 ACTB ACTR2 ACY3 ADAP2 ADK AFF1 AIF1 AKAP13 ALOX5 ALOX5AP ANK2 ANKH ANKRD11 ANKRD44 ANKS1A ANTXR1 ANXA2 ANXA5 AP1B1 APBB1IP APOC1 APOE APPL2 ARHGAP18 ARHGAP22 ARHGAP26 ARHGAP31 ARHGDIB ARPC1B ARPC2 ARPC3 ASH1L ATP2C1 ATP5MC2 ATP6V0D2 ATP8B4 ATRN B3GNT5 B4GALT1 BASP1 BCAR3 BEX1 BEX2 BEX3 BIN2 BLVRB BMP2K BNC2 BRK1 BTF3 BTG1 C12orf75 C1QB C1orf56 C3 CADM1 CALD1 CAMK1 CAMK1D CAP1 CAPG CAPZB CARD11 CASS4 CCDC88A CCL4L2 CCNY CD14 CD24 CD52 CD74 CD81 CD83 CD86 CDC42SE1 CDC42SE2 CDH20 CDK6 CEBPD CELF2 CHD9 CHST11 CIITA CKLF CLEC7A CLIC1 CNPY3 COTL1 CPED1 CRMP1 CSF2RA CST3 CTNNA2 CTNND1 CTSA CTSB CTSD CTSZ CTTNBP2 CUX1 CX3CR1 CYBB CYFIP1 CYSLTR1 DAB1 DAB2 DCX DEPTOR DIAPH1 DIAPH2 DISC1 DNAAF9 DNM2 DOCK10 DOCK2 DOCK4 DOCK8 DTNA DUSP23 EEF1A1 EEF1B2 EEF1D EEPD1 EIF3E EIF3F EIF3L EIF4B ELAVL2 ELMO1 EMB EMP3 ENTPD1 EPS8 EPSTI1 ERC1 ERP29 ETS2 ETV6 EVI5 FAF1 FAM135A FAM149A FAU FBXO11 FCER1A FCGBP FCGRT FCHSD2 FILIP1L FLI1 FMN1 FMNL2 FMNL3 FNBP1 FOXN2 FOXN3 FOXO3 FOXP1 FRMD4A FRMD4B FSCN1 FTH1 FTL FUCA1 FXYD5 FYB1 GAB2 GAP43 GLIPR1 GLO1 GLUL GM2A GMFG GNAI2 GNAI3 GNAQ GNB4 GNG5 GPNMB GPRIN3 GPX4 GRB2 GSN GSTP1 HCLS1 HDAC9 HECTD2 HERPUD1 HGSNAT HINT1 HIPK2 HLA-DMA HLA-DPA1 HLA-DPB1 HLA-DQA1 HLA-DQB1 HLA-DRA HLA-DRB1 HLA-DRB5 HNRNPA2B1 HPGDS HSP90AA1 ID2 IER2 IER3 IFI6 IFITM3 IFNGR1 IGF1 IGF2BP3 IGFBP7 IL13RA1 IL17RA IL1B IL6R IL6ST INA INPP5D INSIG1 IPCEF1 IQGAP1 IRAK3 ISG15 ITGAM ITGAV ITM2B ITPR2 ITSN2 JAZF1 JMJD1C JUNB KANSL1 KCNQ3 KIF26B KIF5C KLF6 KLHL5 LARGE1 LCP2 LDLRAD4 LGALS1 LIMD2 LIMS1 LIPA LPAR1 LPIN2 LPXN LRCH1 LRMDA LRRC75A LRRFIP1 LRRK1 LTC4S LY6E LY86 LYZ MAF MAML2 MAML3 MAP1B MAP2 MAP2K1 MAP3K2 MAP3K8 MAP4K4 MARCKS MARCKSL1 MBNL1 MDM2 MED13L MEF2A MEF2C MGAT5 MLLT11 MRC1 MRC2 MS4A4E MT-CO1 MT-CO2 MT-CO3 MT-CYB MT-ND1 MT-ND2 MT-ND5 MT2A MTDH MTHFD1L MTUS1 MX1 MYCBP2 MYO10 MYO1F MYO5A MYOF NACA NCAM1 NCAM2 NCKAP5 NCOA7 NEFL NEFM NFAT5 NFATC2 NFE2L2 NFKB1 NHSL1 NICOL1 NKAIN2 NKAIN3 NLGN4Y NNAT NPC2 NR4A2 NRG3 NRXN1 OGFRL1 ONECUT2 OSBPL3 OSTC OTULINL P2RY12 P3H2 PABPC1 PACSIN2 PAK1 PALD1 PAN3 PARM1 PARP8 PCNX2 PCSK1N PDXK PEAK1 PEG10 PELI1 PFDN5 PFN1 PHF20 PHLPP1 PHPT1 PIAS1 PICALM PIK3R1 PKIB PLA2G4A PLA2G7 PLAC8 PLAUR PLCG2 PLD4 PLEKHO1 PLXDC2 PLXNA4 PNRC1 PPP1R16B PPP3CA PRDX1 PRKCA PRKG1 PRPH PSMC4 PTN PTPRC PTPRD PTPRG PTPRJ PYCARD QKI QPRT RAB31 RAB32 RABEP1 RAC1 RACK1 RANBP2 RAP1A RAPGEF1 RAPH1 RASA1 RASAL2 RASSF2 RB1 RBFOX1 REL RGL1 RGS10 RHOA RHOG RILPL2 RNASE6 RNF130 RNF168 RNF19B RPL10 RPL10A RPL11 RPL12 RPL13 RPL13A RPL14 RPL15 RPL18 RPL18A RPL19 RPL22 RPL23 RPL23A RPL24 RPL26 RPL27A RPL28 RPL29 RPL3 RPL30 RPL32 RPL34 RPL35A RPL36 RPL36AL RPL4 RPL41 RPL5 RPL6 RPL7 RPL7A RPL8 RPL9 RPLP0 RPLP1 RPLP2 RPS10 RPS11 RPS12 RPS13 RPS14 RPS15 RPS15A RPS16 RPS18 RPS19 RPS2 RPS20 RPS21 RPS23 RPS24 RPS25 RPS26 RPS27 RPS27A RPS27L RPS28 RPS3 RPS3A RPS4X RPS4Y1 RPS5 RPS6 RPS6KA3 RPS7 RPS8 RPS9 RPSA RREB1 RTN1 RUNX1T1 RUNX3 RYR1 S100A11 S100A4 S100A6 S100A8 S100A9 SAMSN1 SCARB2 SDK1 SEC11A SERINC5 SERP1 SERPINF1 SESN1 SESN3 SFMBT2 SGK1 SGMS1 SH2B3 SH3KBP1 SH3PXD2B SH3RF1 SIPA1L3 SKIL SLC11A1 SLC23A2 SLC2A3 SLC49A4 SLC4A7 SLC8A1 SLC9A9 SLCO2B1 SMURF2 SMYD3 SNTB1 SNX10 SNX13 SOX11 SOX4 SP140 SPARC SPECC1 SPI1 SPP1 SPRED1 SREBF2 SRGAP2 SRGN SSH1 ST6GAL1 STAG1 STAT1 STIM1 STK17A STK17B STMN1 STMN2 SUSD6 SWAP70 SYK TAGLN TANC1 TAOK3 TBC1D12 TBC1D22A TBC1D4 TBC1D5 TCF12 TCF4 TEX14 TGFB1 TIAM1 TIPARP TMSB10 TMSB4X TNF TNFRSF10B TNRC18 TOX TPK1 TPM1 TPT1 TRAK1 TRIO TUBA1A TUBB TUBB2A TUBB2B TYROBP UBA52 UBE2E1 UBE2E2 UCHL1 USP53 USP6NL UVRAG VIM WDFY2 WWP1 ZBTB46 ZEB2 ZFAND3 ZFHX3 ZFP36L1 ZFP36L2 ZNF609 ZNF652 ZNF710 ZNRF2 ZSWIM6

Column: NIHMS2092653-supplement-4.xlsx-Sheet11-Unnamed_7
Genes (98): ACY3 ADAMDEC1 ADGRL3 AFF3 ALOX5AP APOC1 APOE ASAH1 AUTS2 BLVRB C1QA C1QB C1orf56 C3 CADM2 CAMK1D CD1E CD207 CD52 CD74 CD9 CDH20 CLNK CNTNAP2 CNTNAP5 CSMD1 CST3 CTNNA2 CTNND2 CTSD CTSL CYP27A1 DAB2 DOCK4 FCER1A FCHSD2 FRMD4A FRMD4B FUT8 GAP43 GLO1 GM2A GPNMB HDAC9 HLA-DPA1 HLA-DPB1 HLA-DRA HTRA4 IFI6 IFITM3 IFNGR1 IGF1 IGFBP7 ITPR2 JAZF1 KCNQ3 LGALS3 LIPA LSAMP LYZ MAP1B MAP4K4 MARCKSL1 MITF NAV3 NCAM2 NEFL NEFM NKAIN2 NKAIN3 NRG3 NRXN1 OTOA PLAC8 PRPH PSAP PTPRD RASAL2 RBFOX1 RGL1 RIMS2 RPS19 S100A4 S100A9 SAMD4A SH3PXD2B SLC9A9 SMURF2 SMYD3 SPP1 STMN1 STMN2 TACSTD2 TCF12 TMSB10 TREM2 TUBA1A WWP1

Column: NIHMS2092653-supplement-4.xlsx-Sheet11-Unnamed_16
Genes (130): ADCY2 AIF1 ALCAM ALK ALOX5AP ATP2B4 B2M BEND4 BICD1 C1QA C1QB C1QC CACNA2D1 CACNG3 CADM1 CALB2 CAMK2N1 CD74 CDH18 CELF4 CHRM2 CNTN4 CNTN5 CPNE8 CST3 CTNNB1 CYBA DAB1 DGKB DLC1 DOCK10 ENOX1 EPHA5 EYS FCER1G FSTL5 FTL GALNT17 GAS2 GNAT3 GPC6 GPM6A GRM7 GRM8 GUCY1A2 HLA-DPA1 HLA-DRA HLA-DRB1 ID4 IRX3 ISL1 KIAA1217 KIRREL3 LARGE1 LHX9 LRMDA LRP1B LUZP2 MAML2 MAN2A1 MEF2C MEGF11 NEFL NEFM NEGR1 NEUROD1 NKAIN2 NKAIN3 NKX6-2 NLGN1 NOVA1 NR2F2 NRG3 NTRK2 NTS NWD2 PBX3 PCDH15 PCSK1 PEG10 PHOX2B PITX2 PLEKHA5 PLXNA4 PPP1R1C PRKCE PRKG1 PRPH PTN PTPRG RAI14 RASGEF1B RBFOX1 RBM47 RBMS1 ROBO2 S100A11 S100A4 SAMD5 SASH1 SAT1 SEMA3C SEMA3E SEMA5A SGCZ SHROOM3 SIM1 SLC18A3 SLC5A7 SLIT3 SNCG SPON1 SSTR2 SV2C SVIP TAC1 TAFA2 THSD7B TMEFF2 TMEM132D TMEM233 TNC TYROBP UNC5D VIM VSNL1 ZEB2 ZFHX3 ZFPM2 ZNF385D

Column: NIHMS2092653-supplement-4.xlsx-Sheet11-Unnamed_25
Genes (79): ALOX5AP ANK2 ANXA2 APOE BICC1 C1QB CALD1 CAV1 CCDC102B CCN2 CCR1 CCSER1 CNKSR3 CNTNAP2 CNTNAP5 COL11A1 COL23A1 COL4A1 COL4A2 CTNNA2 CYBB EBF1 ENOX1 FBLN5 FCER1G FOS FTH1 FTL GAS6 GPNMB HES4 HLA-A HLA-DRA HSPB1 IER3 IGFBP3 IGFBP5 KCNB2 LAMA4 LCP2 LIPA LMO7 LRIG1 MAFB MAP3K7CL MGP MS4A7 MT2A MYL6 NCAM2 NKAIN2 NKAIN3 NRG3 NRXN1 POLR2L PTPRD RBFOX1 RGS1 ROBO1 RPL39 RPS13 RPS23 RPS28 SASH1 SEMA6D SERPINE1 SPARCL1 SPATS2L SPP1 SSTR2 STMN2 SVIL SYT1 TAGLN TIMP1 TPM1 TPM2 WWTR1 ZFP36L1

Column: NIHMS2092653-supplement-6.xlsx-Sheet3-Unnamed_1
Genes (506): A1BG A2M ACAT2 ACTB ACTBL2 ACTN1 ACTN4 ACTR2 ACTR3 ADAM10 AEBP1 AFM AGRN AHSG AIF1 AKR1B1 ALB ALDOA AMBP ANGPTL4 ANXA1 ANXA2 ANXA5 ANXA6 AP1B1 APCS APLP1 APLP2 APOA4 APOC2 APOC3 APOE APOH APP ARAP1 ARF3 ARHGDIA ARHGDIB ARPC1B ARPC2 ARPC3 ARPC4 ARPC5 ARSA ASAH1 ASS1 ATP1B1 ATP6AP1 ATP6AP2 B2M B4GALT1 BASP1 BGN BMP1 C1QB C1QBP C1QC C3 C4A C7 CA3 CALD1 CALM3 CALR CALU CAND1 CAP1 CAPG CAPZA1 CAPZB CARHSP1 CASD1 CAT CCDC80 CCN2 CCT2 CCT6A CCT8 CD14 CD200 CD44 CD59 CD81 CD9 CD93 CDC42 CDH11 CDH2 CDH4 CFB CFI CFL1 CHAD CHGA CHGB CHI3L1 CILP CKB CLEC3B CLIC1 CLIC4 CLSTN1 CLSTN2 CLSTN3 CLTC CLU CNN3 CNOT1 COL11A1 COL12A1 COL14A1 COL1A1 COL1A2 COL2A1 COL3A1 COL4A1 COL4A2 COL5A1 COL6A1 COL6A2 COL8A1 COMP CORO1A CORO1C COTL1 CPE CSF1 CST3 CTSA CTSB CTSC CTSD CTSH CTSS CTSZ CUTA CX3CL1 CYCS CYRIB DAP DCD DDAH1 DKK3 DNAH8 DNMT1 DPYSL2 DPYSL3 DZIP3 ECM1 EEF1A1 EEF1B2 EEF2 EFEMP1 EIF3J EIF4A2 EIF5A ELN ENO1 ENO2 ETFA FABP5 FAM3C FBLN1 FBLN5 FBN1 FBN2 FCGBP FGFR1 FGG FGL2 FLNA FLNC FN1 FSCN1 FST FSTL1 FUCA1 GALNT2 GAP43 GAPDH GC GDI1 GDI2 GDNF GGH GLOD4 GLRX GMFG GNAI2 GNB3 GNG2 GNPDA1 GOLM1 GPC2 GPC4 GPI GPRIN1 GPX3 GRN GSN GSTP1 H1-3 H1-5 H2AC4 H2AZ1 H2BC12 H3C1 H4C1 HAPLN1 HBA1 HEXB HIPK4 HLA-DPA1 HLA-DRB1 HMGA1 HMGA2 HNRNPA1 HNRNPA2B1 HNRNPC HNRNPDL HP HPX HRNR HSP90AA1 HSP90AB1 HSP90B1 HSPA1B HSPA4 HSPA5 HSPA8 HSPB1 HSPE1 HSPG2 HTRA1 IDH1 IFI30 IGF2 IGFBP2 IGFBP3 IGFBP4 IGFBP5 IGFBP7 IGLL1 IL34 INA INHBA INS IQGAP1 ITIH4 JCHAIN KCTD12 KNG1 KPNB1 KRT1 KRT10 KRT14 KRT15 KRT18 KRT2 KRT5 KRT8 KRT9 LAMA1 LAMA4 LAMA5 LAMB1 LAMB2 LAMC1 LAMP2 LASP1 LCP1 LDHA LDHB LGALS1 LGALS3BP LIPA LMAN2 LMNA LOX LOXL1 LOXL2 LTBP1 LTBP2 LTF LUM LYZ MAMDC2 MAN2B1 MAP1B MAPRE1 MARCKS MARCKSL1 MDH1 MDH2 MDK MDN1 MELTF MFAP2 MGP MIF MMP2 MMP9 MSN MT1G MTPN MYH10 MYH2 MYH9 MYL12B MYL6 NAP1L1 NBL1 NCAM1 NEDD8 NEFL NEFM NEGR1 NID1 NME2 NPC2 NPEPPS NPM1 NUCB1 NUCLEOLIN NUDC OLFML3 OTUB1 P4HB PAFAH1B2 PARK7 PCBP1 PCLO PCSK1 PDIA3 PDZD7 PEBP1 PFN1 PGA4 PGAM1 PGD PGK1 PKM PLAU PLD3 PLOD1 PLS3 PLTP POSTN PPARD PPIA PPIB PPP1CA PRDX1 PRDX2 PRDX3 PRDX5 PRDX6 PRG4 PROCR PRSS23 PSAP PSAT1 PSMA5 PSMB2 PSMB3 PTGDS PTGES3 PTGFRN PTN PTPA PXDN PYGB QSOX1 RALGAPA1 RAP1GDS1 RARRES2 RBP4 RCN1 RETN RHOB RIDA RNASE4 RNASE6 RNASET2 RNPEP RPIA RPL10A RPLP0 RPLP1 RPLP2 RPS12 RPS23 RPS27A RPS28 RPS5 RUVBL1 S100A1 S100A11 S100A4 S100A6 S100A9 S100B SAA4 SACS SBSN SCG2 SCG3 SCRN1 SDC1 SDF4 SERPINA2 SERPINA3 SERPINA5 SERPINB1 SERPINC1 SERPIND1 SERPINE1 SERPINE2 SERPINF1 SERPINF2 SERPINH1 SERPINI1 SET SFPQ SGTA SH3BGRL3 SNRPB SOD1 SPARC SPOCK1 SPOCK2 SPP1 SRGN SRPX ST13 STAB1 STC2 STIP1 STMN1 STYK1 SUMO2 SVEP1 SYNCRIP TAGLN TAGLN2 TALDO1 TF TGFB1 TGFBI TGM2 THBS1 THBS3 THBS4 TIMP1 TIMP2 TIMP3 TKT TLN1 TMOD2 TMSB10 TNC TNFRSF11B TPI1 TPM1 TPM3 TPM4 TPP1 TPT1 TRIM32 TSHR TSPYL2 TTR TUBA1A TUBB TUBB2B TUBB3 TWF2 TXN TXNDC17 UBA1 UBE2NL UBE2V1 UCHL1 UFM1 UGP2 VASP VCAN VCL VCP VGF VIM VNN1 VNN2 VPS35 VTN VWA1 WARS1 WASHC4 WDR1 XYLT1 YWHAB YWHAE YWHAG YWHAH YWHAQ YWHAZ

Column: NIHMS2092653-supplement-7.xlsx-Sheet2-Unnamed_7
Genes (74): ACAN AIF1 ALOX5AP AOAH ARSL ATP1A2 C1QA C1QB C1QC CCSER1 CD74 CD99 CHST9 COL11A1 COL11A2 COL2A1 COL9A1 COL9A2 COL9A3 CSPG4 CYBB DOCK10 FABP7 FAU FBN1 FCER1G FOS FTH1 FTL GPNMB HAPLN1 HLA-DPA1 HLA-DRA HLA-DRB1 HTRA1 IER3 IGFBP7 LCP2 LIPA LRMDA MAFB MFAP2 MIA MYO1F PCBP1 PTPRC PXDN RBM47 RFTN2 RGS1 RPL10A RPL13 RPL13A RPL18A RPL28 RPL29 RPL32 RPL39 RPL6 RPS13 RPS19 RPS23 RPS26 RPS28 S100A1 SCRG1 SOX6 SPARC SPP1 TBXAS1 TIMP4 TYROBP WLS ZFP36L1

Column: NIHMS2092653-supplement-7.xlsx-Sheet2-Unnamed_17
Genes (78): A2M ADAMDEC1 ADGRL3 ALOX5AP APOC1 APOE ASAH1 AUTS2 C1QA C1QB C3 CADM2 CD163L1 CD1E CD52 CD9 CDH20 CNTN5 CNTNAP2 CNTNAP5 CSMD1 CTNNA2 CTSD CTSL DAB2 FCER1A FCGBP FGL2 FTL FUCA1 FUT8 GAS7 GM2A GPNMB HIP1 HLA-DPA1 HLA-DPB1 HLA-DRA ITGA4 ITGA9 JAZF1 KCNQ3 LGALS3 LINGO2 LIPA LYZ MITF MYO1E NAV3 NCAM2 NIBAN1 NKAIN2 NKAIN3 NRG3 NRP1 NRXN1 PARM1 PCDH9 PLAC8 PLD3 PSAP PTPRC PTPRD PTPRE RBFOX1 RIMS2 RNASE1 RPL12 RPL26 S100A4 SAMD4A SASH1 SLC9A9 SPP1 TMEM178B TREM2 UTRN VSIG4

Column: NIHMS2092653-supplement-7.xlsx-Sheet2-Unnamed_26
Genes (149): ADARB2 AIF1 ALCAM ALK ALOX5AP ASNS B2M BEND4 BICD1 C1QA C1QB C1QC C8orf34 CA10 CACNA2D3 CADM2 CALB2 CAMK2N1 CD74 CDH18 CDH7 CELF4 CHRM2 CNTN4 CNTN5 CPNE8 CRABP1 CSMD3 CST3 CTNNB1 CYBA DAB1 DCC DDIT3 DGKB DLC1 EIF1 ENOX1 ERBB4 EYS FCER1G FOXP2 FTL GAD1 GBX1 GPC6 GPM6A GRM5 GRM7 GRM8 GUCY1A2 HLA-DPA1 HLA-DPB1 HLA-DRA HLA-DRB1 HMX1 HS6ST3 IQCJ-SCHIP1 IRX3 ISL1 KCNB2 KIAA1217 KIRREL3 KLHL13 LARGE1 LHX1 LHX8 LHX9 LMX1B LRP1B LRRTM4 LUZP2 MAML2 MAST4 MTHFD2 NEFL NEFM NEGR1 NEUROD1 NFIB NKAIN2 NKX6-2 NLGN1 NOVA1 NR2F1 NR2F2 NRG3 NTS PBX3 PCDH15 PCSK1 PHGDH PHOX2A PHOX2B PIEZO2 PITX2 PLEKHA5 PLXNA4 PPP1R17 PPP1R1C PRKCE PRKG1 PRPH PTN PTPRG PTPRT RASGEF1B RBFOX1 RBM47 RNF220 ROBO2 RPL41 RPLP0 RPS8 S100A11 S100A4 SALL3 SAMD5 SASH1 SEMA3C SEMA3E SEMA5A SGCZ SHISA9 SIM1 SLC5A7 SLIT2 SLIT3 SORCS1 SOX4 SOX6 SPAG1 SPON1 SRGN SSTR2 SV2C TAC1 TENM2 TFAP2A TMEFF2 TMEM233 TNC TOX TYROBP VSNL1 ZEB2 ZFHX3 ZFHX4 ZFPM2

Column: NIHMS2092653-supplement-7.xlsx-Sheet3-Unnamed_0
Genes (1622): A2M AAK1 AARS1 ABCA1 ABCC1 ABCC4 ABCC5 ABHD12 ABI3 ABL1 ABR ACACA ACAP2 ACBD6 ACER3 ACSL3 ACTB ACTG1 ACTN1 ACTR2 ACTR3 ACYP2 ADA2 ADAM19 ADAM28 ADAP2 ADAR ADGRE2 ADGRG5 ADK ADORA3 ADPGK AEBP2 AFF1 AFF4 AFG2A AGO3 AGPAT3 AHCYL2 AHRR AIF1 AKAP10 AKAP11 AKAP13 AKNA AKR1A1 AKR1B1 ALCAM ALDH2 ALKBH7 ALOX5 ALOX5AP ALPK1 AMBRA1 ANAPC16 ANK2 ANK3 ANKH ANKRD11 ANKRD12 ANKRD17 ANKRD44 ANOS1 ANP32B ANXA1 ANXA5 AOAH AP1B1 AP2M1 AP2S1 AP3B1 APBA1 APBB1IP APOC1 APRT ARB2A ARFGEF2 ARHGAP15 ARHGAP17 ARHGAP18 ARHGAP25 ARHGAP31 ARHGAP4 ARHGAP5 ARHGAP9 ARHGDIB ARHGEF12 ARID1A ARID1B ARID2 ARID4B ARIH1 ARIH2 ARL4C ARL6IP5 ARL8B ARMH3 ARPC1B ARPC2 ARPC3 ARPC5 ARRB1 ARRB2 ARSB ASAH1 ASAP1 ASCC2 ASGR2 ASH1L ASXL1 ASXL2 ATAD2B ATF6 ATF7IP ATF7IP2 ATG4C ATG7 ATM ATOX1 ATP10A ATP10D ATP11A ATP13A3 ATP1B1 ATP1B3 ATP2B1 ATP2C1 ATP5F1B ATP5F1D ATP5MC2 ATP5MG ATP5PB ATP6AP1 ATP6V0B ATP6V0D1 ATP6V0D2 ATP6V0E1 ATP6V1A ATP6V1F ATP6V1G1 ATP8B4 ATR ATXN1 ATXN10 ATXN2 AVL9 AXL B2M B3GNT5 B4GALT1 BABAM2 BACH1 BASP1 BAX BAZ1A BAZ2B BBX BCAP31 BCAS3 BCL2 BCL2A1 BCL2L13 BEX1 BEX2 BEX3 BICRAL BID BIN2 BIRC6 BLOC1S1 BLTP3A BLTP3B BMPR1A BMPR2 BNC2 BNIP2 BPTF BRAF BRD4 BRI3 BRI3BP BRK1 BTAF1 BTBD7 BTBD9 BTF3 BTG2 C1QA C1QB C1QC C1orf56 C2CD5 C3 C3AR1 C5AR1 CABLES1 CACNB4 CALCOCO2 CALM2 CAMK1D CAMK2D CANX CAP1 CAPG CAPZB CARD11 CARS1 CBFA2T2 CBL CCAR1 CCDC88A CCDC91 CCM2 CCND3 CCNH CCNI CCNL1 CCNY CCPG1 CCR6 CD163L1 CD164 CD1E CD24 CD300A CD300LF CD36 CD48 CD53 CD63 CD74 CD81 CD83 CD86 CDC42BPA CDC42SE1 CDC42SE2 CDK13 CDK19 CDK8 CDKAL1 CDR2 CDV3 CDYL CEBPB CEBPD CELF1 CELF2 CENPP CEP128 CEP350 CERS6 CFL1 CFLAR CHCHD10 CHCHD3 CHD1 CHD2 CHD9 CHFR CHKA CHPT1 CHST11 CHST15 CIB1 CIITA CKLF CLEC11A CLEC4A CLEC7A CLIC1 CLIC4 CLIP1 CLIP2 CLTA CLU CMIP CMKLR1 CMTM6 CMTM7 CNDP2 CNOT2 CNOT4 CNPY3 CNTNAP2 COA1 COG5 COMMD1 COMMD10 COMMD6 COPA CORO1A CORO1C COTL1 COX14 COX4I1 COX5A COX5B COX6A1 COX7A2L COX7C COX8A CPEB3 CPED1 CPPED1 CPQ CREB1 CREBBP CRLF3 CRMP1 CSDE1 CSF1R CSF2RA CSMD1 CST3 CTNNA1 CTNNA2 CTNNB1 CTNND1 CTNND2 CTSA CTSB CTSC CTSD CTSH CTSS CTSZ CTTNBP2 CUL3 CUL5 CUX1 CYBA CYFIP1 CYP20A1 CYRIA CYRIB CYTH1 DAB1 DAPK1 DCAF6 DCAF7 DCX DDI2 DDT DDX17 DDX21 DDX24 DDX6 DENND1A DENND1B DENND3 DENND4A DENND4C DENND5B DGLUCY DHRSX DIAPH1 DIAPH2 DIP2B DISC1 DLG1 DNAJB14 DNAJC3 DNAJC4 DNAJC5 DNM1L DNM2 DNMT1 DOCK10 DOCK11 DOCK2 DOCK4 DOCK5 DOCK8 DPYD DPYSL3 DRAP1 DSE DST DSTN DTNBP1 DUSP1 DUSP23 DUSP6 DYM DYRK1A EBF1 EEF1A1 EEF1B2 EEF1D EEF2 EEIG2 EEPD1 EFCAB14 EFHD2 EGR1 EHMT1 EIF1 EIF2B3 EIF2S2 EIF2S3 EIF3A EIF3D EIF3E EIF3F EIF3H EIF3K EIF3L EIF3M EIF4B EIF4EBP1 EIF4G3 ELAVL2 ELF1 ELF2 ELMO1 EML4 EMP3 ENG ENO1 ENOSF1 ENOX1 ENSA ENTPD1 EP300 EPB41L2 EPB41L3 EPC1 EPRS1 EPSTI1 ERBIN ERC1 ERP29 ETFA ETNK1 ETS2 ETV5 ETV6 EVI2B EVI5 EVL EXOC4 EXOC6 EYA3 FAF1 FAM107B FAM110A FAM135A FAM13B FAM168A FAM193A FAM222B FAM89B FAR1 FAU FBXL17 FBXL20 FBXO11 FBXO34 FBXW7 FCER1A FCER1G FCGBP FCGRT FCHO2 FCHSD2 FGD2 FGD4 FGL2 FHIT FILIP1L FKBP15 FKBP1A FLI1 FMN1 FMNL2 FMNL3 FNBP1 FNBP4 FNDC3A FNDC3B FNIP2 FOS FOSB FOXN2 FOXN3 FOXO3 FOXP1 FRMD4A FRMD4B FRYL FTH1 FTL FUCA1 FUS FUT8 FXYD5 FYB1 GAB2 GAB3 GABARAP GALNT1 GALNT10 GALNT7 GAP43 GAPDH GAPVD1 GAS2L3 GAS7 GATAD2A GATAD2B GBF1 GCLC GDI2 GGA2 GIGYF2 GIT2 GLB1 GLG1 GLIPR1 GLO1 GLRX GLS GMFG GNA13 GNAI2 GNAI3 GNAQ GNB1 GNB4 GNG2 GNG5 GNG7 GOLGA4 GPAT3 GPATCH8 GPBP1 GPCPD1 GPR160 GPRIN3 GPX4 GRAMD2B GRB2 GRIA4 GRK3 GRN GSAP GSK3B GSTP1 GTF2I H1-10 H2AZ1 H3-3B HADHA HAVCR2 HCK HCLS1 HDAC8 HDAC9 HDLBP HEATR5B HECTD1 HEG1 HELZ HERC1 HERC4 HERPUD1 HEXA HGSNAT HIF1A HIGD2A HINT1 HIP1 HIPK2 HK1 HLA-B HLA-C HLA-DMA HLA-DMB HLA-DPA1 HLA-DPB1 HLA-DQA1 HLA-DQB1 HLA-DRA HLA-DRB1 HLA-DRB5 HLA-E HM13 HMGN1 HMOX1 HNRNPA1 HNRNPA2B1 HNRNPC HNRNPD HNRNPF HOOK3 HPS1 HSD17B12 HSP90B1 HSPA9 HSPBAP1 HSPD1 HTR7 HTT IARS1 IBTK ICAM1 ID3 IDH2 IER2 IFI16 IFITM3 IFNAR1 IFNGR2 IGF2R IGSF6 IKZF1 IL13RA1 IL17RA IL18 IL1B IL6R IMMP2L INA INPP4A INPP4B INPP5B INPP5D INVS IPCEF1 IQGAP1 IQGAP2 IRAG2 IRF8 ITCH ITFG1 ITGA4 ITGA9 ITGAV ITGB2 ITGB5 ITGB7 ITM2B ITPR1 ITPR2 ITSN2 JAK1 JAML JARID2 JAZF1 JMJD1C JTB JUNB JUND KANSL1 KAT6A KAT6B KCNK13 KCNK6 KCNQ3 KDM2A KDM2B KDM4C KDM5A KDM6A KDM7A KHDRBS1 KIAA0232 KIF26B KLF6 KLHL5 KMT2C KMT2E KMT5B KPNB1 KTN1 LACC1 LAIR1 LAMTOR1 LAMTOR4 LAPTM5 LARP4B LARS1 LCOR LCORL LCP1 LCP2 LDHB LDLR LDLRAD4 LGALS1 LGALS3 LGMN LIMD1 LIMS1 LIPA LITAF LMBRD1 LMNA LMO4 LNPEP LONP2 LPAR6 LPCAT2 LPIN2 LPP LPXN LRBA LRCH1 LRCH3 LRMDA LRPAP1 LRRFIP1 LRRK1 LSAMP LSM14A LSP1 LST1 LTAP1 LY86 LYN LYPLA1 LYST LYZ M6PR MACC1 MACF1 MACROH2A1 MAD1L1 MAFB MALT1 MAML2 MAML3 MAN2A1 MAN2B1 MANBA MAP1B MAP2 MAP2K1 MAP3K1 MAP3K2 MAP3K5 MAP3K8 MAPK1 MAPK14 MAPKAP1 MARK2 MARK3 MAT2A MAX MBNL1 MBP MBTD1 MCL1 MCOLN2 MCPH1 MCTP1 MDM2 MDM4 MED13 MED13L MEF2A MEF2C MERTK MFSD1 MGA MGAT1 MGAT4A MGAT5 MGST2 MIA2 MICAL2 MICOS13 MICU1 MIDEAS MILR1 MIS18BP1 MKLN1 MKNK1 MLEC MLLT10 MLLT11 MOB1A MOB3A MOB3B MON2 MORC3 MPEG1 MPZL1 MRTFA MS4A4E MS4A6A MSN MSRA MT-ATP6 MT-ATP8 MT-CO1 MT-CO2 MT-CO3 MT-CYB MT-ND1 MT-ND2 MT-ND3 MT-ND4 MT-ND4L MT-ND5 MTDH MTFMT MTHFD1L MTHFD2 MTMR3 MTPN MTR MTUS1 MYCBP2 MYDGF MYH9 MYL12A MYO1D MYO1E MYO1F MYO5A MYO9B N4BP2L2 NAA25 NAAA NACA NAIP NALF1 NAMPT NAP1L1 NAV1 NBEA NCAM1 NCAM2 NCEH1 NCF1 NCF4 NCK1 NCKAP1L NCKAP5 NCOA1 NCOA2 NCOA3 NCOR1 NCOR2 NDFIP1 NDUFA13 NECTIN2 NEDD9 NEFL NEFM NEK7 NEMF NF1 NFAT5 NFATC2 NFATC3 NFE2L2 NFX1 NFYC NHSL1 NICOL1 NIN NINJ1 NIPBL NKAIN2 NKAIN3 NLK NLRP3 NNAT NOTCH1 NPC1 NPC2 NPEPPS NPM1 NQO2 NR3C1 NRDC NREP NRG1 NRG3 NRIP1 NRP1 NRXN1 NSD1 NSMAF NSMCE2 NSRP1 NT5C2 NT5DC2 NUCLEOLIN NUFIP2 NUMB NUP98 NXN OAZ1 OGDH OGFRL1 OLA1 ONECUT2 OPHN1 OS9 OSBPL11 OSBPL1A OSBPL3 OSBPL8 OSCAR OSTF1 OTULINL P2RX4 P2RY13 P2RY6 PABPC1 PABPC4 PACS1 PACSIN2 PAFAH1B1 PAG1 PAK1 PAK2 PALD1 PAN3 PAPOLA PARK7 PARM1 PARP4 PARP8 PBRM1 PBX1 PCBP1 PCBP2 PCCA PCDH9 PCM1 PCNX1 PCNX2 PCSK1N PDCD6IP PDE4D PDLIM5 PDS5A PDSS2 PECAM1 PEG10 PELI1 PFDN5 PFKFB3 PFN1 PGA5 PGLS PGPEP1 PHACTR1 PHACTR2 PHACTR4 PHC2 PHC3 PHF20 PHF21A PHF3 PHKB PHLPP1 PHPT1 PHTF2 PI4KA PIAS1 PICALM PIK3AP1 PIK3C2A PIK3CD PIK3R1 PIK3R5 PIP4K2A PIP5K1A PITPNA PITPNC1 PKIB PKM PKN1 PKN2 PLA2G4A PLA2G7 PLAC8 PLAGL1 PLAUR PLD3 PLD4 PLEK PLEKHA2 PLEKHB2 PLEKHO1 PLPPR1 PLSCR1 PLXDC2 PLXNA4 PLXNC1 PMP22 PNISR PNN POLR2A POU2F2 PPA1 PPA2 PPARD PPFIA1 PPHLN1 PPIA PPIB PPIG PPIP5K2 PPM1B PPM1G PPM1L PPP1CA PPP1R12A PPP1R12B PPP1R16B PPP1R21 PPP1R9A PPP2R5E PPP3CA PPP6R2 PPP6R3 PRAM1 PRDM1 PRDX1 PRELID1 PREX1 PRKAR2A PRKCA PRKDC PRPF38B PRPF40A PRPH PRR14L PRRC2C PSAP PSEN1 PSME2 PSME4 PSPC1 PSTPIP2 PTAFR PTEN PTGS2 PTK2B PTMA PTMS PTP4A2 PTPN12 PTPN2 PTPN6 PTPN9 PTPRC PTPRD PTPRE PTPRG PTPRJ PUM1 PUM2 PYCARD QKI QPRT R3HDM2 RAB10 RAB11FIP1 RAB20 RAB31 RAB32 RAB7A RAB8B RABEP1 RABGAP1 RABGAP1L RAC1 RACK1 RALA RAN RAP1A RAP1B RAPGEF1 RASAL2 RASAL3 RASGRP3 RASSF3 RB1 RBFOX1 RBM26 RBM39 RBM47 RBM6 RBPJ RC3H1 RCBTB2 RCOR1 RCSD1 REEP5 REL RERE RESF1 REV3L RFTN1 RFX3 RGL1 RGS10 RGS12 RGS19 RGS6 RHOA RHOG RHOH RHOQ RHOT1 RIC1 RICTOR RILPL2 RIN3 RNASE6 RNASET2 RNF111 RNF115 RNF125 RNF13 RNF130 RNF145 RNF149 RNF169 RNF19B RNF213 RNF216 RNF24 RNF38 RNH1 ROCK1 ROR2 RPL10 RPL10A RPL11 RPL12 RPL13 RPL13A RPL14 RPL15 RPL17 RPL18 RPL18A RPL19 RPL21 RPL22 RPL23 RPL23A RPL24 RPL26 RPL27 RPL27A RPL28 RPL29 RPL3 RPL30 RPL31 RPL32 RPL34 RPL35 RPL35A RPL36 RPL36A RPL36AL RPL37 RPL37A RPL39 RPL4 RPL41 RPL5 RPL6 RPL7 RPL7A RPL8 RPL9 RPLP0 RPLP1 RPLP2 RPN2 RPRD2 RPS10 RPS11 RPS12 RPS13 RPS14 RPS15 RPS15A RPS16 RPS18 RPS19 RPS19BP1 RPS2 RPS20 RPS21 RPS23 RPS24 RPS25 RPS26 RPS27 RPS27A RPS27L RPS28 RPS3 RPS3A RPS4X RPS4Y1 RPS5 RPS6 RPS6KA3 RPS6KC1 RPS7 RPS8 RPS9 RPSA RREB1 RSL24D1 RSU1 RTCB RUNX1T1 RUNX3 RXRA S100A10 S100A11 S100A4 S100A9 S100PBP S100Z SAMHD1 SAMSN1 SARAF SASH1 SAT1 SBF2 SCAF11 SCAF8 SCARB2 SCFD2 SCIMP SCLT1 SDCCAG8 SEC11A SEC14L1 SEC24D SEC31A SEC61B SELENOH SEMA4D SEMA6B SEMA6D SENP5 SENP6 SERF2 SERINC5 SERP1 SERPINB9 SERPINF1 SETD2 SETD5 SETX SF1 SF3B1 SFMBT2 SFT2D2 SGK1 SGK3 SGMS1 SGPL1 SGPP1 SH2B3 SH3BGRL SH3BGRL3 SH3BP2 SH3KBP1 SH3PXD2A SH3PXD2B SH3RF1 SHISA6 SHLD2 SIGLEC10 SIK2 SIK3 SINHCAF SIPA1L1 SIPA1L3 SIRPA SIRT1 SKAP2 SKIL SLAMF7 SLC15A4 SLC1A4 SLC20A1 SLC20A2 SLC23A2 SLC25A13 SLC25A3 SLC25A5 SLC25A6 SLC27A4 SLC31A1 SLC38A1 SLC38A2 SLC39A11 SLC3A2 SLC40A1 SLC45A4 SLC49A4 SLC6A6 SLC7A1 SLC7A5 SLC7A6 SLC7A7 SLC8A1 SLCO2B1 SLCO3A1 SLMAP SLTM SMAD2 SMAP2 SMARCA2 SMARCC1 SMCHD1 SMDT1 SMG6 SMURF1 SMURF2 SMYD3 SNAP29 SNCA SNCG SND1 SNX2 SNX27 SNX29 SNX3 SNX8 SNX9 SOAT1 SOX11 SOX4 SP100 SPAG9 SPATS2 SPATS2L SPECC1 SPG11 SPG21 SPI1 SPIDR SPINT2 SPN SPP1 SPPL3 SPRED1 SQSTM1 SRA1 SREBF2 SRGAP1 SRGAP2 SRGAP3 SRGN SRPK2 SRRM2 SRSF11 SRSF4 SSH1 SSH2 SSR1 SSR2 SSR4 ST14 ST18 ST3GAL6 ST8SIA4 STAG1 STAG2 STARD13 STAT3 STIM1 STIM2 STK10 STK17A STK17B STK24 STK3 STK38L STK4 STMN1 STMN2 STRN3 STX6 STX7 STX8 SUB1 SUCLG2 SUFU SUMF1 SUMO2 SUSD3 SUSD6 SWAP70 SYAP1 SYK SYNCRIP SYNGR2 SYNRG SYTL3 TAB2 TACC1 TAF15 TAGAP TANK TAOK1 TAOK3 TAPBP TARS1 TASOR2 TAX1BP1 TBC1D1 TBC1D12 TBC1D22A TBC1D4 TBC1D5 TBC1D8 TBC1D9 TBL1XR1 TBXAS1 TCEA1 TCF12 TCF25 TCF4 TCF7L2 TENT2 TET2 TET3 TFCP2 TFEC TGFB1 TGFBR1 TGFBR2 TGOLN2 THADA THRAP3 TIAM1 TIGAR TIMP1 TIMP2 TIPARP TKT TLK1 TLN1 TLR1 TLR10 TLR7 TM9SF2 TM9SF3 TMBIM6 TMCC1 TMCC3 TMEM123 TMEM131 TMEM14C TMEM165 TMEM219 TMEM51 TMSB15A TMSB4X TNFAIP8 TNFRSF10B TNFRSF1B TNKS2 TNPO1 TNRC18 TNRC6B TOM1 TOMM7 TPI1 TPK1 TPM3 TPM4 TPT1 TRAK1 TRAPPC10 TRAPPC9 TREM2 TRERF1 TRIM14 TRIM33 TRIM44 TRIO TRIP12 TRIR TRPC4AP TRPM2 TRPM7 TRPS1 TSPAN14 TTC17 TUBA1A TUBB TUBB2A TUBB2B TUT4 TYROBP UBA52 UBAC2 UBASH3B UBC UBE2D2 UBE2D3 UBE2E1 UBE2E2 UBE2H UBE2J1 UBE2K UBE2R2 UBE3C UBR2 UBR3 UBR5 UBXN1 UBXN4 UCHL1 UCP2 UHMK1 UPF2 UQCR10 UQCRH URI1 USP15 USP3 USP32 USP34 USP4 USP53 USP8 USP9X UST UTRN UTY UVRAG VAMP8 VASH1 VASP VAV1 VEGFB VIM VMP1 VOPP1 VPS13B VPS13C VPS35 VPS41 VPS53 VPS8 VSIR VTI1A WAC WAPL WARS1 WASF2 WDFY2 WDFY3 WDFY4 WDR70 WDR83OS WIPF1 WNK1 WWOX WWP1 WWP2 XKR6 XPOT XRCC5 XRCC6 XRN2 XYLT1 YARS1 YBX1 YEATS2 YES1 YIPF4 YPEL5 YTHDF3 YWHAE YWHAH YY1 ZBTB20 ZBTB35 ZCCHC7 ZEB2 ZFAND3 ZFAND6 ZFC3H1 ZFHX3 ZFP36 ZFP36L1 ZFP36L2 ZFR ZFYVE16 ZHX2 ZMIZ1 ZMYM2 ZMYM4 ZMYND8 ZNF106 ZNF124 ZNF148 ZNF207 ZNF217 ZNF366 ZNF609 ZNF638 ZNF644 ZNF652 ZNF710 ZNF804A ZSWIM6 ZZEF1
